Paper: PMC2826121
Source: Rummagene, which extracts columns of genes from supplementary tables. Genes are given as human symbols even where the study used another organism, and not in the table's order.

Column: v1.xml-Table_2-Gene_symbol
Genes (38): WLS, DRD4, CNTNAP2, ERBB4, RGS4, POM121L2, DIPK1A, DISC1, ABT1, BTN3A1, PRSS16, AKT1, TAAR6, NRGN, BTN3A2, DAOA, RPL5, ZNF184, DRD2, CHRNA7, ZNF322, AGAP1, MYO18B, HMGN4, NOTCH4, CACNA1C, ZNF804A, NRG1, TCF4, STX7, DTNBP1, PPP3CC, H2AC12, FXR1, COMT, ARVCF, FMR1, HTR2A
